Paper: PMC7598124
Source: Rummagene, which extracts columns of genes from supplementary tables. Genes are given as human symbols even where the study used another organism, and not in the table's order.

Column: main.nxml--Gene
Caption: 1, Figure 2, Figure 3, Figure 4, while all fixed effects are presented in **Table 2**  The effect of delay access to feed post-hatch (treatment) on tight junction and gut barrier–related gene expression during development (age)TreatmentJejunumOCLNZO-1ZO-2CLDN1CLDN4CLDN5JAM2JAM3MUC2IgApIgRFABP2Ileum
Genes (9): CLDN1 CLDN4 CLDN5 FABP2 JAM2 JAM3 MUC2 OCLN TJP1
